Paper: PMC4989123
Gene lists read by software from the paper's tables and supplementary files (Rummagene). Names were converted to human gene symbols, whatever the organism studied; row order is not kept.

Column: v1.xml-Table_2-Gene
Genes (57): ADIRF, AGR3, AKR7A3, ALOX5AP, ATP6V1B1, CALML5, CAMK2N1, CAP2, CCL8, CCND1, CD247, CD248, CFB, CILP, CRYAB, CST3, CXCL12, DNALI1, FABP7, GLIPR2, GP1BB, GZMA, HCLS1, HLA-DRA, HMGCS2, IFITM3, IL20, KYNU, MLPH, MMP7, MSLN, MUC1, PDZK1, PI15, PLAT, PRSS23, PRSS8, REEP6, S100A7, S100A9, SCGB3A1, SCNN1A, SCUBE2, SERPINA3, SERPINA5, SLPI, SMOC2, SPOCK2, SRARP, STC2, TAP1, TCIM, TFF1, TFF3, THRSP, TMEM119, ZG16B
